Gene lists read by software from the paper's tables and supplementary files (Rummagene). Names were converted to human gene symbols, whatever the organism studied; row order is not kept.

Genes (19): BRF1, RET, MAP4, ADPRM, ENO1, ABAT, PLAU, TRAPPC9, PIK3R3, PRNP, MAPK3, FEM1B, ATG2B, ESR1, SEC16A, GPR161, ZNF652, CCN2, CHORDC1
Column: pone.0049529.s009.doc-0-Gene_Symbol
Caption: Tables S6, S7, S8, **S9**  MGP-FEC developed from the Hoeflich training set by the COXEN method. (DOC)  Click here for additional data file

Genes (120): TPP1, ZNF675, KHK, ZNF512B, SUPT3H, SNX13, PCYT1A, PIP5K1A, SUV39H1, DIAPH2, ENTPD4, SNAP23, PSEN2, RAD17, F12, MYOZ2, DCAF17, ZFC3H1, GALNT2, BAG5, PHC2, EIF2S2, HPD, TM4SF1, RIOK3, ZBTB48, TP53BP1, RASA2, COQ7, NRDC, MORF4L2, ZNF84, RBPJ, LCT, SLC2A4RG, FDFT1, GSPT1, LCOR, VTI1B, STAC, RPL5, MACF1, TMEM109, PCM1, PACS2, GPR137B, PSEN1, PEX10, ICOSLG, VPS39, GTF2E2, DNAJA3, SFSWAP, RASGRP2, TM9SF1, BRAP, CCN2, LRP12, GIMAP6, EXO1, CD4, SNRPB, ARPC2, LEPROTL1, GADD45B, HLA-DQB1, CSTF1, CCDC25, MRAS, GFAP, GSDMD, CAP1, NR1D2, CSHL1, CCN1, HMOX2, SYT11, APBB2, BMPR2, DESI1, PIGK, GTF3C2, EPYC, ART3, RNF40, RMDN3, ABO, HABP4, MAP3K5, HNRNPUL1, LHX1, ZSCAN32, LRCH3, TSHB, SLC15A1, RAB22A, SMUG1, LMO7, FGF18, TMEM87A, DR1, PAX3, PTGS1, IFT22, SH3GLB1, TRIM16, MED6, HES2, PGCKA1, ME2, HOXA11, DOLK, ZNF410, PDPR, TFAP4, CCDC85C, PPP2R5C, BTN2A1, GIGYF2, CEP170B
Column: pone.0049529.s015.doc-0-Gene_Symbol
Caption: Tables S10, S11, S12, S13, S14, **S15**  MGP-FEC developed from the ER negative Neve training set by the COXEN method. (DOC)  Click here for additional data file

Genes (17): ENO1, SERBP1, MED8, KHSRP, TUBB, EIF3B, NAP1L1, CARM1, PRKCA, TP53, ELMO3, CYP2E1, MAPK3, ARPC2, YY1, TRAPPC13, MTOR
Column: pone.0049529.s013.doc-0-Gene_Symbol
Caption: Tables S10, S11, S12, **S13**  MGP-TFAC developed from the ER negative Hoeflich training set by the COXEN method. (DOC)  Click here for additional data file

Genes (20): PSD4, FBXO21, DNAAF2, DGCR8, MAP4K5, THUMPD1, NFAT5, FASN, FZD1, HNRNPA1, CREBL2, MYB, CNOT8, GDI2, RPL3, H3C4, CILK1, ZNF518A, ZNF500, MGAT2
Column: pone.0049529.s014.doc-0-Gene_Symbol
Caption: Tables S10, S11, S12, S13, **S14**  MGP-FEC developed from the ER positive Neve training set by the COXEN method. (DOC)  Click here for additional data file

Genes (121): B4GALT2, YY1, SEC16A, PNN, MACROH2A1, RAB7A, TSKU, IPO5, BCR, GID8, CNP, POLR3C, LAMTOR3, PSMD9, TCP1, TMEM43, SRPRA, BTN2A1, ALDOA, SLC25A46, FASTKD4, NUDT4, RABGGTB, SPSB3, BAG5, WDR74, WDR46, COX6A1, YBX1, UROD, ZMYND8, SGPL1, TMED5, SERF2, FBXO21, SRI, SLC35B1, EXOSC5, EEIG1, G3BP1, PICALM, RPS13, TMED2, GCN1, HLA-E, PXMP2, SF3B5, SOX13, DPP3, PCCB, SRSF9, PDS5A, TMEM131, NDUFB4, MKKS, PPIE, RARS1, PTTG1, TOP2A, PPAN, IDH3B, PCBP2, GTF2E2, UBE2E1, CTCF, PPP4C, MLEC, ARF6, SEPHS2, ANAPC5, DAZAP2, CTDSP1, P2RX4, MYL6, SETD3, SLC2A4RG, ITM2B, GORASP2, OXSR1, GTF3C2, HNRNPH3, PPDPF, SLC7A8, RAB1B, UBXN1, MRPS22, KIF2C, FAM32A, TOE1, CYB561, ATP6V0C, RPL15, CAP1, ZW10, CHST3, RRAGA, MRPL39, PEBP1, FAF1, ACSL3, MGAT1, DCAF11, GOLGA3, ELOVL1, CCT4, MRTFB, RPS25, TMEM87A, EMC6, LARP1, PTMA, SH3GLB1, KPNB1, SSR2, CTBP2, DNTTIP2, RAB5B, FKBP1A, NPM1, CDK2AP1, SERBP1
Column: pone.0049529.s003.doc-0-Gene_Symbol
Caption: Tables S2, **S3**  MGP-FEC developed from the Neve training set by the superPC method. (DOC)  Click here for additional data file

Genes (14): DCTN6, PCBP2, GRIK1, E4F1, THNSL1, HNRNPA3, PTPN11, SEC23B, UBE2D2, CLCN7, ANO3, MOB1A, SPTBN1, JCHAIN
Column: pone.0049529.s016.doc-0-Gene_Symbol
Caption: Tables S10, S11, S12, S13, S14, S15, **S16**  MGP-FEC developed from the ER positive Hoeflich training set by the COXEN method. (DOC)  Click here for additional data file

Genes (123): WAC, ATP5MG, G3BP1, ATP2C1, RAB5B, FBXW2, ENO1, HAGH, MRTFB, OXSR1, UBAP1, CHORDC1, ERGIC2, ZNF174, TAF4B, NPM1, RPL14, SPSB3, RBM39, SLC2A4RG, DERL2, KATNIP, PTPA, TSC1, E2F3, HSBP1, NOL7, BRAP, NDUFAF7, EEF1E1, PSKH1, PATZ1, NPAT, ADPRM, CUL3, AFTPH, EIF3I, NOL9, ZMYND11, SLIRP, ARFIP1, USP7, NFATC3, SART3, SFSWAP, MZT2B, SERBP1, YBX1, BTN2A1, CEP164, MAP4, DCAF11, RER1, WDR46, SRSF9, MLEC, HARS1, ZBTB6, CEBPZ, ZPR1, DDX10, GNL2, ATP6V1G1, CLDN9, MAZ, GOLGA3, ATP6V0A1, TERF2IP, UBAP2, WDCP, FEM1B, INTS11, ZNF140, CNOT1, CTCF, COX6A1, MRPS35, TMBIM6, LPCAT3, STX8, CUTA, CAP1, CD47, CHD8, CD164, ICMT, BRD3, ARID4B, RSRC2, CREBL2, RAB11A, SNX1, VAMP3, ERP29, UBE3B, EXTL3, APTX, FBXO21, CDKN1B, ZNF629, THUMPD1, SMURF1, PRRC2B, ARCN1, CAMKK2, CCNT2, UCKL1, CACFD1, YTHDF1, BIRC2, EIF2B3, C1orf174, PDPK1, TRAPPC9, AAGAB, KAT6B, DLAT, TAF1D, NGRN, FAM234B, TBC1D10B, HACD3, EMC6
Column: pone.0049529.s005.doc-0-Gene_Symbol
Caption: Tables S2, S3, S4, **S5**  MGP-FEC developed from the Hoeflich training set by the superPC method. (DOC)  Click here for additional data file

Genes (6): FBXO21, PSD4, MYB, NFAT5, ZNF518A, THUMPD1
Column: pone.0049529.s010.doc-0-Gene_Symbol
Caption: **Tables S10**  MGP-TFAC developed from the ER positive Neve training set by the COXEN method. (DOC)  Click here for additional data file

Genes (103): PIK3R3, PRKCA, PSMG1, PPP1R37, FERMT2, TOB1, IGFBP5, CAV1, ADPRM, UTP14C, ESR1, SEC16A, RNF103, SKP1, CCNT2, PDCD4, ARVCF, GALNT6, ZNF629, RBM7, TTC39A, TRIL, REPIN1, AMFR, LRBA, WDR46, ENO1, FOXA1, ZNF652, MAPK3, DDX10, CISD1, IGFBP2, RAB5B, CXXC4, CACFD1, EBNA1BP2, RET, NPDC1, POLR3G, ZER1, RDX, LOXL2, BACH1, PALM2AKAP2, GOLGA3, MCCC2, MCAM, AK2, HBEGF, FEM1B, SPSB3, MCFD2, BIRC2, TAF1D, GART, RHOH, BRF1, S100A2, SAP18, TNFAIP3, PAK4, KIAA0232, FOSL1, SYNGR1, EEIG1, RSAD1, ETS2, AFTPH, H2BC21, NAA60, HSPA13, LGALS8, SRI, PRNP, MOAP1, PLAU, RALGPS1, TSC22D3, ZNF512B, CCN2, ARPC3, ACTN1, RHOB, ZPR1, SPTSSA, TMEM39B, ARCN1, PRR15L, PLCL2, ABAT, LARGE1, TRAPPC9, GPR161, PATZ1, CHORDC1, TGFBR2, CAB39L, CACNG4, BRAP, USP46, CACNA1D, GREB1
Column: pone.0049529.s008.doc-0-Gene_Symbol
Caption: Tables S6, S7, **S8**  MGP-TFAC developed from the Hoeflich training set by the COXEN method. (DOC)  Click here for additional data file

Genes (10): ZNF614, TCIRG1, REEP1, TSHR, PHF20, KCNJ16, FGF7, EPX, SPN, ACTN1
Column: pone.0049529.s012.doc-0-Gene_Symbol
Caption: Tables S10, S11, **S12**  MGP-TFAC developed from the ER positive Hoeflich training set by the COXEN method. (DOC)  Click here for additional data file

Genes (131): RSRC2, CHORDC1, USP46, PDPK1, GOLGA1, RANBP2, GAB1, EEIG1, WDR26, SPSB3, AP1AR, UBE2K, STX8, ARPC3, HMBS, NPAT, ZNF174, HSBP1, PCMT1, TAF1D, DDX10, GTSE1, HECTD4, ARID4B, RAB5B, AFTPH, SLIRP, VAMP3, CACFD1, ARFIP1, THG1L, SDHD, FEM1B, ADPRM, PABPC4, PAFAH1B2, ENO1, HAGH, EIF2AK3, R3HDM2, C1orf174, TRAPPC9, CLDN9, DERL2, EEF1E1, NPM1, GOLGA2, ZNF263, G3BP1, GOLGA3, ZNF629, DCAF11, ATAD5, IL10RB, CUL3, ZPR1, TCOF1, ZMYND11, ATP6V1A, RPL14, FBXW2, TMEM43, MYBBP1A, SEC16A, FKBP4, PICALM, KHSRP, RPS9, ATP6V1G1, CTCF, ACTN1, ZNF444, HTRA2, RABEP2, ATP5MG, CEP164, UCKL1, EIF3I, KATNIP, BRAP, TERF2IP, SERF2, RBL2, PIGQ, COX6A1, TBPL1, PRDM4, CEP57, MAZ, NOL9, MAPKAPK5, ARCN1, PATZ1, BIRC2, WAC, PSKH1, BTN2A1, CCDC86, ZNF202, RBM39, GART, UTP14C, PNN, SLC2A4RG, SRSF7, AASDHPPT, RRP7A, ADSL, SERBP1, ATP6AP2, CAP1, DARS1, CCNT2, ZBTB6, ZNF79, HIKESHI, APTX, REST, PLD1, ITGB3BP, YBX1, BRD3, TMBIM6, CEBPZ, MED17, PSMG1, ZFTRAF1, KMT2A, HACD3, UBE3B, USP7
Column: pone.0049529.s004.doc-0-Gene_Symbol
Caption: Tables S2, S3, **S4**  MGP-TFAC developed from the Hoeflich training set by the superPC method. (DOC)  Click here for additional data file

Genes (19): EPN3, GNAS, CACNA1F, TEAD4, FAM204A, RHOD, ACTR5, ABCC5, CLCN2, PKP2, SUV39H1, F12, PAX3, HPD, CCDC85C, KHK, ZNF512B, BTN2A1, GATA4
Column: pone.0049529.s011.doc-0-Gene_Symbol
Caption: Tables S10, **S11**  MGP-TFAC developed from the ER negative Neve training set by the COXEN method. (DOC)  Click here for additional data file

Genes (45): SETD3, DEPDC1, MEGF9, CAP1, KNOP1, FEM1B, KIF2C, TRAPPC9, LRRC40, SAMD4A, ZNF263, MPPED2, IPO5, DESI1, LSM14B, PLEKHF2, SFSWAP, FAM204A, TXNIP, TUBB6, RNF43, ESRP2, ACKR3, PDK2, TRAF5, ABAT, NDUFB4, RABGGTB, LEPROTL1, SEPHS2, PDLIM2, RPL5, GLYR1, OSBPL2, MRTFB, COX6A1, PLEKHM1, GYPE, TAF1D, SF3B5, SERBP1, KIAA0040, SLC2A4RG, DBNDD1, CYB561
Column: pone.0049529.s006.doc-0-Gene_Symbol
Caption: **Tables S6**  MGP-TFAC developed from the Neve training set by the COXEN method. (DOC)  Click here for additional data file

Genes (125): ANKRD28, ANPEP, PTTG2, HOXC10, CTCF, USP33, SOX13, LRRC40, NUBP2, TRPC1, ESRP2, ADGRL2, NOL3, MAPK13, BBS9, NKX2-1, SRI, EPN3, CFLAR, RABEP2, PTBP2, PEBP1, ING2, PHKB, AK2, FAM204A, GPI, ABCC4, PLA2G15, PSKH1, CDH1, SRSF9, FERMT2, SPSB3, SERTAD3, ZNF576, ZNF609, LSM14B, PDLIM7, IFITM2, SLC1A4, SF3B5, ATP2C2, ZBTB7A, SEL1L, TRADD, TMEM161A, LARP1, SFSWAP, LRRFIP1, TBC1D17, SLC7A7, FAM32A, SLC4A7, VIM, SLC2A4RG, AXL, G3BP1, KCNK1, NAA60, LDAH, PROCR, NUDT4, DDX6, DPY19L1, TSKU, TMED2, CCNT2, IDH3B, STYK1, SEC16A, EIF2B3, C9orf40, CTDSP1, HDLBP, FKBP1A, TMED5, ACAA2, HSDL2, CDK13, TMEM43, SGPL1, GLYR1, SGCB, AFTPH, PPDPF, CDC25B, DZIP1, LGALS8, CPVL, RBM47, ZMYM6, ELOVL4, SUPT3H, TFPI, PLEKHG3, CCN2, LEPROTL1, IPO5, ZNF263, RPL28, TOP2A, E2F3, PLEKHM1, DGCR6L, SAMD4A, NT5E, RPL5, KPNB1, PSIP1, TSPAN13, GNG11, KRT19, RANBP10, LRBA, ALDOA, DPYD, CAMK1, SPRY2, RNPEPL1, SLC15A2, TPST1, EEF1A2, MED16, GFPT2
Column: pone.0049529.s007.doc-0-Gene_Symbol
Caption: Tables S6, **S7**  MGP-FEC developed from the Neve training set by the COXEN method. (DOC)  Click here for additional data file

Paper: PMC3504014
